Paper: PMC3940357
Source: Rummagene, which extracts columns of genes from supplementary tables. Genes are given as human symbols even where the study used another organism, and not in the table's order.

Column: v1.xml-Table_1-FZD
Genes (10): FZD2 FZD9 FZD1 FZD5 FZD7 FZD6 FZD8 FZD10 FZD3 FZD4
